Paper: PMC8549276
Gene lists read by software from the paper's tables and supplementary files (Rummagene). Names were converted to human gene symbols, whatever the organism studied; row order is not kept.

Column: 12967_2021_3119_MOESM5_ESM.xlsx-Genes_pearson_abs_r_-0_3_join_w-genes; 12967_2021_3119_MOESM5_ESM.xlsx-Genes_pearson_abs_r_-0_3_join_w-KeyGene
Caption: explored the correlation between ITK and 4,469 differentially expressed genes, and we discovered that 3**5**  Additional file 5: Table S4. Key genes correlated with ITK
Genes (27): AXL BIRC3 CCNB1IP1 CD244 CD27 CSF3R DACH1 GZMA IFIT2 IL21R KLF6 LAG3 LCK MCL1 MSH6 NFKBIA NFKBIE P2RY8 PDCD1LG2 PRRX1 SMARCD1 SOCS1 TET1 TGFBR2 TNFAIP3 TNFRSF18 TNFSF10

Column: 12967_2021_3119_MOESM3_ESM.xlsx-Significant_Key_Genes_from_TCGA-KeyGene
Caption: from TCGA cohort and obtained one overlapped gene ITK (Fig. 2A and Additional file **3**)  Additional file 3: Table S2. All genes ttest result between Regional and Unregional groups
Genes (215): ACSL6 ACVR1 ACVR1B ADGRA2 AFDN AHR ALK ARID1B ARID2 ASCC3 AXIN1 AXIN2 AXL BAP1 BCL2 BCL2L1 BCL7A BCOR BIRC3 BRD4 BTLA CAMTA1 CARS1 CBL CCN6 CCNB1IP1 CCND1 CCNE1 CD244 CD27 CDC73 CDH11 CDKN2A CDKN2C CDX2 CEP43 CHAF1A CLTC COX6C CREB1 CREB3L1 CRKL CRTC3 CSDE1 CSF3R CTNNA1 CTNND1 CUL1 DACH1 DCLRE1A DCTN1 DDX10 DDX5 DEK DNTT DOT1L ELF3 ELN ELOB ELOC EME2 EPHA5 EPHB1 EPS15 ERCC2 ERCC5 EZH2 FANCB FANCG FAT1 FGF14 FGF23 FHIT FLCN FNBP1 FOXA1 FOXO4 GABRA6 GATA6 GEN1 GLI1 GPS2 GRIN2A GTF2H3 GTF2H5 GZMA H4C9 HERC2 HIP1 HMGA1 HMGA2 HNRNPA2B1 HOOK3 HOXA11 HOXC13 HRAS HUWE1 IDH1 IFIT2 IL21R IRF6 ITK JUN KDM5A KEAP1 KLF6 KTN1 LAG3 LATS2 LCK LEF1 LIG3 LPP MAD2L2 MAP2K1 MAP2K2 MAP2K4 MCL1 MDM4 MECOM MEN1 MGMT MLLT3 MNAT1 MPG MSH6 MYH9 MYOD1 NAB2 NBN NCOR1 NEIL1 NFATC2IP NFE2L2 NFKBIA NFKBIE NIN NONO NSD3 NTRK1 NUP214 OLIG2 P2RY8 PARP3 PCNA PDCD1LG2 PICALM PIK3C2B PIK3R1 PLCB4 PLRG1 PMS1 POLI POU5F1 PREX2 PRKAR1A PRRX1 PTMA PTPN13 PTPRB RAD1 RAD54B RAD54L RBM15 REL RFC2 RFC3 RHOB RIT1 RNF111 RNF43 ROS1 RPA2 RPS6KA3 RRM2 RSPO3 SDHAF2 SDHC SDHD SETBP1 SLC34A2 SMAD2 SMAD3 SMARCA1 SMARCD1 SMARCE1 SND1 SOCS1 SPOP SS18 STAT5B STRN TBX3 TCEA1 TCF3 TCF7L2 TET1 TET2 TGFBR2 TNFAIP3 TNFRSF18 TNFRSF25 TNFSF10 TOP3B TPM4 TPR TRAF7 TRRAP TSC1 UBE2V2 WDR48 XPA XPO1 XRCC2 YWHAE

Column: 12967_2021_3119_MOESM3_ESM.xlsx-Significant_Genes_from_DNAseq-gene
Caption: from TCGA cohort and obtained one overlapped gene ITK (Fig. 2A and Additional file **3**)  Additional file 3: Table S2. All genes ttest result between Regional and Unregional groups
Genes (77): A2ML1 ABCB9 ADAMTS4 ADARB1 ATF7IP2 BMPR1A C1QL3 COMMD3 COMMD3-BMI1 CRISPLD2 CRYBB3 CRYL1 CSF3 CSMD1 ETFA FEM1C FMO3 GNL2 GOLM1 GPAA1 GPLD1 GSAP HOXD12 HSPA1L HTR1E HUNK IL20RA ITK KCNG4 KLF17 KLK6 KLK9 LIPH MASP2 MITD1 MTX1 MVB12B NAP1L2 NCBP1 NEU4 NPAS3 NPS NR1I3 NTN1 PNPLA6 POLH PPP1R14A PSG2 PSMA1 PTHLH RNF17 RPS6KA6 SAMD5 SH2D1B SPANXC SSBP3 STXBP5 SYNGR4 TBC1D2B TEX14 TGM7 THOP1 TLCD4 TLCD4-RWDD3 TMED6 TNFAIP6 TP73 TTC33 UEVLD USP45 WDR53 WDR82 WFDC1 ZBTB26 ZFAND4 ZNF516 ZNF705B
